Source: Rummagene, which extracts columns of genes from supplementary tables. Genes are given as human symbols even where the study used another organism, and not in the table's order.

Genes (8): CALCR, CD9, CTSK, HMGB1, IL6, NLRP3, OCSTAMP, SPI1
Column: 41419_2020_2612_MOESM2_ESM.docx-0-Genes
Caption: Supplementary Table 1

Paper: PMC7265503
